Paper: PMC5242303
Source: Rummagene, which extracts columns of genes from supplementary tables. Genes are given as human symbols even where the study used another organism, and not in the table's order.

Column: ACEL-16-52-s001.docx-3-Probe
Caption: Fig. S1 The CT dotplot graphs for GAPDH mRNA used for normalization controls from liver samples from Snell (DW), GHRKO (B) or PAPPA (C) show no statistically significant differences. Fig. S2 The CT dotplot graphs for CNOT4 and GAPDH mRNA used as normalizing controls from liver samples of Snell (A) and GHRKO (B) show no statistically significant differences. Fig. S3 The CT value graphs representing the CNOT mRNA levels in mouse fibroblasts untreated (−, control) or treated with Rapamycin (+, Rapa) from 6 independent experiments. The (*) indicates statistical significance. Fig. S4 (A) Representative phase contrast and green fluorescence channels of mouse fibroblasts overexpressing the human GFP‐CNOT3 or GFP‐CNOT6L, as well as the silencing shCNOT3, shCNOT6L and respective control vectors. Table S1 Effects of genotype and feeding on the ratio of pS6 and p4E‐BP1 in different tissues from PAPP‐A (KO) mice compared to control mice (WT). Table S2 Effects of genotype and feeding on the ratio of pNDRG1 and pAKT(450) in different tissues from PAPP‐A (KO) mice compared to control mice (WT). Table S3 Source of antibodies. Table S4 qRT‐PCR probes  Click here for additional data file
Genes (7): CNOT1 CNOT3 CNOT4 CNOT6 CNOT6L MGMT NDRG1
